Paper: PMC9036964
Source: Rummagene, which extracts columns of genes from supplementary tables. Genes are given as human symbols even where the study used another organism, and not in the table's order.

Column: v1.xml-Table_1-Standard_name_of_chemokine_ligand
Genes (24): CCL1, CCL17, CCL19, CCL2, CCL20, CCL21, CCL22, CCL25, CCL3, CCL4, CCL5, CCL7, CCL8, CXCL1, CXCL10, CXCL11, CXCL12, CXCL13, CXCL16, CXCL2, CXCL5, CXCL6, CXCL8, CXCL9

Column: v1.xml-Table_1-Associated_receptor
Genes (10): CCR2, CCR4, CCR6, CCR7, CCR8, CCR9, CXCR2, CXCR3, CXCR5, CXCR6

Column: v1.xml-Table_2-Chemokine
Genes (8): ABCD1, CCL1, CCL2, CCL5, CX3CL1, CXCL12, CXCL16, HYCC1

Column: v1.xml-Table_2-Receptor
Genes (6): CCR2, CCR6, CCR8, CX3CR1, CXCR3, CXCR6

Column: v1.xml-Table_3-Chemokines_and_receptors
Genes (6): CCL2, CCL20, CCL5, CCR2, CXCL1, CXCL10
